Gene lists read by software from the paper's tables and supplementary files (Rummagene). Names were converted to human gene symbols, whatever the organism studied; row order is not kept.

Genes (5): RYR2, ID1, PLIN1, VWF, MYOM3
Column: JCMM-29-e70554-s005.pdf-1-CIDEAAD_ADIPOQ

Genes (9): PDK4, CTH, CRYAB, ACACB, CDH18, RPL41, LINGO1, MT1X, SLC26A3
Column: JCMM-29-e70554-s002.xlsx-top_genes_ACM-Adipocyte

Genes (10): TNNT2, ACTC1, SOX6, SLC25A4, TCAP, DES, TNNI3, DCN, MB, MYL3
Column: JCMM-29-e70554-s002.xlsx-top_genes_ACM-Arterial_Endothelial

Genes (9): PDE3A, MT-ND3, SERPINE1, FAM227A, HUS1, LPL, CA4, CXCL2, HES1
Column: JCMM-29-e70554-s002.xlsx-top_genes_ACM-Capillary_Endothelial

Genes (9): FRAS1, EDN1, ATRNL1, NFATC2, PWWP3B, NRG1, ATP10A, ADAMTSL1, FOSB
Column: JCMM-29-e70554-s002.xlsx-top_genes_ACM-Endocardial

Genes (10): KALRN, THSD4, TPD52L1, NIBAN1, CALM1, HEY1, ARHGAP18, COL21A1, CDH13, CNBD1
Column: JCMM-29-e70554-s002.xlsx-top_genes_ACM-Fibroblast

Genes (10): SGK1, CLEC4E, HS3ST2, CCL8, A2M, PDE4D, IGF1, LHFPL6, GREB1, OGFRL1
Column: JCMM-29-e70554-s002.xlsx-top_genes_ACM-Macrophage

Genes (9): HLA-DQA1, DEPTOR, ANKRD22, CD1C, IL1B, CLNK, ITGAL, NRXN1, HLA-DPB1
Column: JCMM-29-e70554-s002.xlsx-top_genes_ACM-Monocyte_cDC

Genes (9): ATP10B, GRIA1, GINS3, XKR4, IL11RA, HAND2, GRID2, P2RY12, HS6ST3
Column: JCMM-29-e70554-s002.xlsx-top_genes_ACM-Neuronal

Genes (8): DAB1, AOPEP, SLC4A4, LARGE1, VCL, CBR4, PLD1, MMP23B
Column: JCMM-29-e70554-s002.xlsx-top_genes_ACM-NK

Genes (9): EPB41, LGALS3, PDE7A, HIGD1B, LRRTM3, PRUNE2, MT-ND1, B2M, HLA-A
Column: JCMM-29-e70554-s002.xlsx-top_genes_ACM-Pericyte

Genes (10): PRKN, ALPK2, MAP3K13, FMO2, RPL23, ADAM23, COL15A1, DNAJC6, ADGRD1, DAPK2
Column: JCMM-29-e70554-s002.xlsx-top_genes_ACM-T

Genes (9): OTUD1, FNIP2, MYL4, LGI1, DNAAF3, TSPAN32, DDIT3, RYR2, RASD1
Column: JCMM-29-e70554-s002.xlsx-top_genes_ACM-Ventricular_Cardiomycoyte

Genes (10): GALT, TNFSF10, STAMBPL1, PHGDH, ARMH1, CSRNP3, GLYAT, MALRD1, UPP2, HLF
Column: JCMM-29-e70554-s002.xlsx-top_genes_DCM-Adipocyte

Genes (10): RAP1GAP2, SLFN12L, PDE4B, SH3PXD2B, SLCO2B1, ACE, CPNE5, BCL2, SLC45A4, LRRC3B
Column: JCMM-29-e70554-s002.xlsx-top_genes_DCM-Arterial_Endothelial

Genes (8): CTTNBP2, LPIN1, CHST15, UNC13C, CLVS1, TLL1, KIT, PIK3R6
Column: JCMM-29-e70554-s002.xlsx-top_genes_DCM-Capillary_Endothelial

Genes (10): RABGEF1, EFCAB13, KPNA1, TTC27, LIMS1, SYNJ2, KDM3B, TMC7, SEMA6A, GOSR2
Column: JCMM-29-e70554-s002.xlsx-top_genes_DCM-Endothelial

Genes (10): SLC44A5, WNK2, FAP, KCNN3, KCNIP1, COL22A1, LDLRAD4, POSTN, MEOX2, CPXM2
Column: JCMM-29-e70554-s002.xlsx-top_genes_DCM-Fibroblast

Genes (10): SCN11A, NMNAT2, NAV3, THSD7A, PECR, GRIA1, PLD5, IGF1, KLHL14, STAB2
Column: JCMM-29-e70554-s002.xlsx-top_genes_DCM-Lymphatic_Endothelial

Genes (7): SGK1, CD36, SETBP1, A2M, PLXDC1, ABCA9, KLHL13
Column: JCMM-29-e70554-s002.xlsx-top_genes_DCM-Macrophage

Genes (7): FXYD5, NFKBID, CTSG, PLAT, ARHGAP1, TFEB, EBF2
Column: JCMM-29-e70554-s002.xlsx-top_genes_DCM-Mast

Genes (10): ITGAL, FCER1A, NCF1, JAML, KCNQ3, NOL4L, LST1, CLEC4F, TRAF3IP3, FCN1
Column: JCMM-29-e70554-s002.xlsx-top_genes_DCM-Monocyte_cDC

Genes (9): FRAS1, ATP10B, PHF21B, SEMA3D, GRIN2B, WDR64, HS6ST3, STXBP5L, SUSD4
Column: JCMM-29-e70554-s002.xlsx-top_genes_DCM-Neuronal

Genes (9): LZTFL1, SLCO4C1, CHKB, PLEK, GBP1, TRPM2, ARPC5L, CLEC12A, ITGAM
Column: JCMM-29-e70554-s002.xlsx-top_genes_DCM-NK

Genes (8): STAC, PLXDC2, ACACB, SLC24A3, TTN, KIAA1217, NTN4, KCNIP4
Column: JCMM-29-e70554-s002.xlsx-top_genes_DCM-Pericyte

Genes (9): WDR49, DIAPH3, CACNA1D, CCDC190, SVEP1, GRIN2A, OSBPL3, BRINP1, CFAP221
Column: JCMM-29-e70554-s002.xlsx-top_genes_DCM-Smooth_Muscle

Genes (8): XAF1, IFI44L, HLF, GLYAT, CSRNP3, COL14A1, TLL2, KCND2
Column: JCMM-29-e70554-s002.xlsx-top_genes_HCM-Adipocyte

Genes (10): SLCO2B1, MX2, SLFN12L, RAP1GAP2, CPNE5, PDE4B, SH3PXD2B, SAT1, SLC45A4, BCL2
Column: JCMM-29-e70554-s002.xlsx-top_genes_HCM-Arterial_Endothelial

Genes (10): ADGRD1, TLL1, PRKG1, ADAMTS5, CHST15, CLVS1, GABRE, APCDD1, KIT, LPIN1
Column: JCMM-29-e70554-s002.xlsx-top_genes_HCM-Capillary_Endothelial

Genes (9): KHDRBS2, THBS4, HCK, B3GNT5, SCN9A, NPAS3, GDF6, MEOX1, FGF14
Column: JCMM-29-e70554-s002.xlsx-top_genes_HCM-Endocardial

Genes (9): CPXM2, KCNN3, WNK2, NRXN3, ARHGEF28, CDH13, LRMDA, LDLRAD4, FHL2
Column: JCMM-29-e70554-s002.xlsx-top_genes_HCM-Fibroblast

Genes (8): DAB1, COL8A1, GABPB2, STAB2, DCHS1, SCN11A, GRIA1, CHRM3
Column: JCMM-29-e70554-s002.xlsx-top_genes_HCM-Lymphatic_Endothelial

Genes (8): PLEKHG5, IGF1, A2M, SOX5, ABCA9, HLA-DPB1, SGK1, HLA-DQA1
Column: JCMM-29-e70554-s002.xlsx-top_genes_HCM-Macrophage

Genes (9): FCN1, ITGAL, S100Z, CX3CR1, TRAF3IP3, NOL4L, IL1B, FCER1A, HLA-DMB
Column: JCMM-29-e70554-s002.xlsx-top_genes_HCM-Monocyte_cDC

Genes (6): ZFP36L1, SYNE1, ATP9A, GRID2, TRPC6, SESN3
Column: JCMM-29-e70554-s002.xlsx-top_genes_HCM-Pericyte

Genes (10): C5AR1, C8orf34, WDR49, MYO3A, GRIN2A, CCDC190, ADGRL3, C12orf75, ST6GALNAC5, SERPINI2
Column: JCMM-29-e70554-s002.xlsx-top_genes_HCM-Smooth_Muscle

Genes (9): SYK, ARL4C, GRIK4, MEOX2, HLA-DRB1, TRPM2, SPI1, PDE4B, PARP14
Column: JCMM-29-e70554-s002.xlsx-top_genes_ICM-Adipocyte

Genes (10): MT-CO2, SLC45A4, SH3PXD2B, NR4A2, ADAMTS5, PLXNA4, MT-ND1, CPNE5, SYT1, ZNF710
Column: JCMM-29-e70554-s002.xlsx-top_genes_ICM-Arterial_Endothelial

Genes (10): SSC5D, LOXHD1, CLVS1, CD38, ADAMTSL1, FAM163A, IVNS1ABP, TLL1, HSP90AB1, VEGFC
Column: JCMM-29-e70554-s002.xlsx-top_genes_ICM-Capillary_Endothelial

Genes (9): ADAM8, LOXL1, SERPINE1, AEBP1, SGIP1, SLFN12L, ARHGEF17, ANO3, PAWR
Column: JCMM-29-e70554-s002.xlsx-top_genes_ICM-Endocardial

Genes (10): LRMDA, TNC, KCNN3, FAP, RGS5, SLC44A5, LDLRAD4, MEOX1, NRXN3, EDNRA
Column: JCMM-29-e70554-s002.xlsx-top_genes_ICM-Fibroblast

Genes (8): STAB2, PKD2, TRERF1, GABPB2, MAP2K6, COL8A1, GPC5, NLRC5
Column: JCMM-29-e70554-s002.xlsx-top_genes_ICM-Lymphatic_Endothelial

Genes (10): ABCA9, CD83, EBF1, COL4A1, SPTBN1, COL4A2, PDGFD, IGFBP7, DLC1, KIAA1217
Column: JCMM-29-e70554-s002.xlsx-top_genes_ICM-Macrophage

Genes (10): COL6A1, HMCN1, SPARCL1, PALMD, FBXL7, ADAMTS9, MAGI1, PHLDB1, TSPAN9, HECW2
Column: JCMM-29-e70554-s002.xlsx-top_genes_ICM-Monocyte_cDC

Genes (9): CASZ1, MYH7B, DIAPH3, SLC46A1, PLCB2, MYO18B, DAGLA, VANGL1, UNC45B
Column: JCMM-29-e70554-s002.xlsx-top_genes_ICM-Neuronal

Genes (10): BNC2, COL25A1, LTBP1, TNNT2, GRM8, MYH7, PALLD, SORBS1, COL12A1, SGCD
Column: JCMM-29-e70554-s002.xlsx-top_genes_ICM-Pericyte

Genes (9): RAB3C, GPM6A, SPSB1, CRTAC1, AXL, RCSD1, RPL10A, HCK, DHH
Column: JCMM-29-e70554-s002.xlsx-top_genes_ICM-Venous_Endothelial

Genes (8): ABCG2, GSN, PTMA, C5AR1, LIMA1, TNNT1, ANXA2, MED12L
Column: JCMM-29-e70554-s002.xlsx-top_genes_ICM-Ventricular_Cardiomycoyte

Genes (617): NDUFB10, SESN1, ARHGAP24, PDK4, PRKAR1A, SCNM1, REX1BD, SHISAL2B, COPZ1, RPL29, COL4A3, ACACB, CITED2, SLC45A1, PAPPA2, LMX1B, CPEB1, SMYD4, PBX2, PIK3IP1, DUSP1, ASB13, VPS25, RPS15, COX7B, ARL6IP4, SIK2, SDK1, OOEP, EFEMP2, NLRP7, SSB, IL16, INO80E, CST3, RPL7A, QTRT1, MYL12A, RCN2, PPDPF, NDUFB4, PTPRS, HSPA8, TMEM132C, VIT, RPL28, TIMP4, STAT4, CFH, SLC31A2, LUM, MOB3B, PPARG, EEF1A2, GPS1, C11orf71, TBC1D17, GRINA, MGST1, NUDT2, NFKBIA, ZCRB1, FAHD2B, CKB, RPL7, TUBA1B, MAN1A1, CYP3A5, ELOB, STOM, AGMO, HGD, RBM42, FAM53C, YPEL3, HS3ST4, CCDC107, C1orf56, ACOXL, TMEM14C, RFTN2, TNS2, CCDC148, FRS3, SLC16A9, SSR4, APCDD1, DDT, HPS5, ACAT1, ERRFI1, RRAS, RPS27A, OSER1, NDUFS5, PMM1, CNPPD1, ZNF804B, RGS3, TPT1, CIMIP2B, MCOLN1, FLRT2, HSPB6, PRKAR2B, DPT, TMEM150A, ZBTB20, CZIB, RHOU, SHKBP1, ROBO3, CFTR, CCL28, SLC19A3, NOX4, TNMD, RHD, PTPRG, PCSK6, BTBD8, KIF19, GRIN3A, FOXO1, LAMB2, CTH, RAB8B, SERF2, ZFPL1, EMC4, HSD17B10, MT1X, TSPYL2, TENM3, COX4I1, MRPL55, ACCS, EIF2B1, RAMP2, NRL, PLEKHH2, PLCE1, DYNLRB1, DAZAP2, TPP1, ICA1L, ATP5PF, ADCY2, TSSC4, ELL2, NIPSNAP3B, CDH4, GABARAPL1, SAP18, SPSB3, NUDT8, NKAIN2, CEBPD, AUP1, CHTF8, S100A11, ARL3, FZD7, LRP4, AKAP12, SLC9B1, FAM199X, JMY, SLC66A2, ULK1, PFN1, COX5B, MRPS7, KSR2, TLL2, MYLIP, TIMP3, ATP6V0B, CCNG1, SLC14A2, SDR39U1, HFE, SLC26A3, HEBP2, ARID5B, CCZ1B, RPL19, BRD8, WDR18, SDF2, MALRD1, PRDX5, DHFR, FAAH, CIB1, RNF212B, GPT2, RPL41, UBB, ARSD, MICA, FAM13A, CHD1L, CHAC2, IFI6, FTH1, NDUFA8, ATP5F1E, FOS, BBOF1, PRCD, FIS1, PFKFB3, CDKN1C, AMZ2, SLITRK4, ATP5MC3, CDC34, WDR77, CARMIL1, MAF1, MMP26, LAMA2, RILP, SPESP1, GREB1L, ZFAND5, RPS23, MROH2B, TMEM132D, APRT, ACTA1, DBI, PARD3B, GLUL, FAM161A, RPS25, CIRBP, HS6ST2, SCP2, FBN3, C5, SURF1, JTB, PEX5L, PRELP, TMEM258, EDF1, HTR4, TNFAIP8, RPS27, PEX10, GPX3, NEMP1, ID4, MAP1LC3A, CAB39L, LRRC1, COXFA4, GTF2A2, SLC43A2, RPL15, MAOA, MAGED2, GFRA1, CCDC59, NBPF14, OST4, PTGER3, RBKS, SLC52A2, DNAJC30, UBALD2, ACER2, HMGCLL1, RPL13, HEMK2, AAMP, NUPR1, B3GAT2, CIDEA, EDIL3, KCNH5, TMSB4X, ABCA8, PTPRQ, COL4A2, ANKRD30B, RARRES2, ABCA6, UST, ARHGAP26, CUTA, ATP5F1B, HRAS, LMOD1, RWDD2A, EIF1, SOD3, GNG11, BAX, PBX1, COX7C, RPL36, ACVR1C, SOX4, ADIPOQ, VAMP5, HLA-F, ADGRE3, BEAN1, GPBAR1, MRPL41, MED30, PARP2, ZBTB16, FTL, CDH18, GHR, CFD, CRYAB, IRF4, VEGFA, CYCS, SLC49A4, PHYHD1, HEXD, TFDP2, DCXR, FBXO44, MYO3A, ZNF441, SNRPD3, GAPDH, ZNF844, MRPL46, FAU, AOX1, MRPL34, RORA, RPL18, LGR4, PPP1R3E, STX12, OXLD1, MRPL39, RASL11A, MICOS13, NDUFAF8, MAST4, UQCR10, TXNIP, CALCRL, HNMT, HSF4, HDAC10, ITM2B, ATP1B3, ENPP1, RASSF4, ADRA1B, PTEN, EYA1, AURKAIP1, PI16, MRPL28, HSPA14, MT1M, ANKRD53, SLC25A45, TRIM22, FOXO3, GPAA1, LIPE, UQCRB, PPIE, PLAAT3, NCOA7, TCF7L2, FBXO4, ADAM33, ACTB, RNF144A, NPM3, FKBP5, COX7A1, ARL4A, PRDX3, TIMM13, DPP7, POLR2K, RNMT, CPM, PPP1R1A, TM7SF2, JMJD4, TCEA2, SPDYE2, DAAM1, HMGN2, THAP7, RNH1, RNF14, ABCB11, CDK2AP2, RPS14, RPS7, TMEM37, SAT1, BNIP3, SH3D19, TRMO, UBL5, BPGM, RBPMS, STUB1, ZNF446, RPS11, ACADS, RASGEF1B, EAPP, ARHGEF4, LGALS1, HSPB7, CEBPA, GPN3, SAT2, CTTNBP2, ZNF766, NACA, NME3, ECHDC2, FMO4, GPX4, ARRDC2, BNIP3L, FAM13C, RPL36AL, NBPF19, JUND, RABAC1, RPS8, CTSF, HILPDA, TUSC1, UBA52, NAGPA, TACC1, NDUFA1, TSC22D3, BCL2, CYC1, SP4, ACSS3, YBEY, TUFM, WASHC3, LINGO1, NEK5, RNF25, DDIT4, UBXN1, RPL35A, ZNF665, POLR2L, SLC9A2, SELENOP, PTPN13, CPNE4, BANF1, PYURF, KLHDC8B, RPL10A, PDE3B, SMOC1, ZNF33B, HBP1, EEF2, ZBED8L, TSPYL1, NOXRED1, FABP4, ZNF513, VXN, RHOB, DMD, C2CD2, TSPOAP1, KRT10, SPDYE16, RGS2, KCNJ6, NOP10, LONRF2, GADD45B, GADD45G, SBDS, FASTK, KLHL1, STOML2, RPL10, RNF128, DHCR7, NDUFB7, HEPN1, PTP4A1, UPP2, S100A13, USP53, RANBP3L, PRELID2, TMEM100, RIMS3, ZNF414, RDH10, SLC2A4RG, CDK5RAP3, PAXX, GSN, ZNF22, GMPR2, BTG2, MYH13, MRPL43, SLC19A2, GAS1, GSTP1, NIF3L1, COMMD4, HSPA1A, JUN, ALDH6A1, COL4A1, ST7, PHPT1, KCNAB1, GOLGA8A, PHLPP1, KLRD1, ADH1B, C1orf122, ADAM22, LDLRAD2, LAMTOR2, BEX3, AGL, MT1A, PNPLA2, ANTXR2, CLSTN2, EIF1B, RASSF6, IL17RC, RTL8C, KHDRBS2, KCNB1, UNC5D, RPLP1, AVPI1, ABHD5, NDUFAF3, FAM25C, UQCRQ, RXRB, UBC, COX6C, PPP1CA, FKBP2, SLC7A8, SLC25A18, TNNC1, OBSL1, TUBB4B, TRAPPC2L, CCNG2, PODN, RPP30, ABCA9, MYL2, MRFAP1, CIART, COL19A1, CTNNA2, DDAH2, ASNSD1, ARNT2, LAMB1, TTPAL, COX6B1, S100A1, SELENBP1, CCS, LRRN1, RCL1, RFNG, TGFBR3, ISCU, ANKRA2, CASP9, NPR3, SVEP1, HMGB2, MXD4, ARLN, ARSA, FNDC3B, PPP1R35, CNTNAP2, SOX5, RGL2, THSD7A, SERPINB8, CDK15, MXRA8, THOC3, GLYAT, VPS28
Column: JCMM-29-e70554-s002.xlsx-uniq_genes_ACM-Adipocyte

Genes (369): NDRG4, RPLP0, MZT2B, ANKRD9, PHB2, LGALS3BP, MAP3K20, S100A6, SYNPO2, NUDT4, MYH7, PGAM2, SCN7A, PTN, IFI44L, CTNNA3, MEIS1, KLF2, LSAMP, ATP2A2, MPP3, ZFP36, CCDC80, MFAP5, MDH2, LIFR, IDH2, BTF3, RPS6, PALLD, MT-CO1, HSPB3, RPL35, SOX17, ERBB4, APEX1, PRDX6, PLCL1, GSDMD, ARHGDIA, CDH2, POLN, TMEM65, FSTL1, TENM2, SLC75A1, DGKG, SMPX, DLGAP1, PPM1L, PHACTR1, RPL37A, RPL38, PRDX1, MT2A, SERPING1, HINT1, NDUFAB1, GPC6, SLC25A4, IL1RAPL1, FRMD5, NECAB1, S100A4, PRKG1, ADI1, POPDC2, TRMT112, GABARAPL2, DCTN3, RPL14, ATP5MG, CPEB4, ID1, SRP14, GTF2H2, GHITM, LMO7, ZNF90, TOMM7, NEGR1, ADH5, TECRL, PTPRD, ACADVL, SLCO2B1, VEGFB, RPL3, UQCRC1, HLA-C, MLF1, CRACR2B, TPI1, CLIC3, TRDN, CEBPB, MYBPC3, MYL9, NHSL1, HSD17B12, ACTC1, MAMDC2, EGFL7, PCSK5, ATP5IF1, DEPP1, HERPUD1, CDH19, TIMP1, BSG, DES, ATP5MC2, RPS3A, CMYA5, CIMAP1B, CYBA, RPS3, LAMTOR5, ARMC9, APOD, TMSB10, VIM, FHL1, PLN, NT5C, DNAH11, RPS19, EID1, ABCA10, PIK3R1, MGP, NDUFS6, PSAP, DYNLL1, ANKRD2, RPS19BP1, RPL11, TENM4, TMEM164, C12orf57, MT-CO3, MDH1, FBLN1, FUNDC2, FSD2, SELENOW, NOAZFP, RPL12, PPP1R9A, CKM, ACO2, UBA7, CCSER1, JUNB, CHCHD2, PKP2, SMOC2, RPS12, FBXO32, CSTB, ID3, GAS2, SCAND1, UQCRFS1, BIRC3, COX5A, PSME1, MT-CYB, SELENOM, RPS13, RPL21, SOX6, ARL15, ANKS1B, MACROD2, CADM1, MSRB2, PDLIM5, LAPTM4A, RNF150, TNFRSF4, PDE4DIP, DCN, RBM20, PER3, CHCHD10, FHOD3, ACSM3, ANK3, MAP4, TCAP, LDB3, SOD1, AGRN, HMCN2, ATP5MC1, MYL3, KGD4, DUSP2, RND3, PFDN5, NDUFB1, NDUFB5, CASQ2, BICC1, MPC1, AKAP6, DOCK3, ABTB1, RPL34, MRPL51, FHL2, PDZRN3, HOOK2, ALKBH7, TPO, RPL23A, NPPB, PNMT, NDUFS7, MT-CO2, AFF3, HADHB, COL6A3, RHOT2, NRAP, IFI27L2, MB, RPL30, NAALADL2, GPM6A, CSRP3, ATP5ME, BTBD6, ATP5PD, RPS9, FILIP1, APOO, NDUFV1, CPLX1, UQCRH, PCDH9, RPS20, HSBP1, RPSA, ADPRHL1, DPP6, GPM6B, ATP5F1A, FBXW5, COX6A2, TPM1, EIF1AY, PDZD2, TRIM47, LY6E, HES5, PLEKHA5, MITF, SVIL, TNNT2, GNG7, RNF207, PIP5K1B, ASAH1, GALNT17, RPL4, RCAN2, RPS16, RACK1, FLVCR2, MYOM2, TPM2, CCDC17, DPY19L2, MYOM1, RALYL, RPL6, ECHS1, F13A1, SH3BGRL3, ZNF761, DSTN, MERTK, TBC1D31, RNASE10, LTC4S, RPL13A, SLC25A36, PTPRM, SGCD, NDUFB11, SORBS2, ESRRG, FGF12, SLC25A3, MLIP, TMTC1, ACTN2, MT1E, SLC25A11, HACD1, LDHB, ANK2, COX7A2, NDUFB2, PCOLCE2, PPM1K, RBFOX1, EIF3G, CFL2, FCGRT, ANKRD1, FABP3, PFKM, PDZRN4, PXDNL, EEF1A1, MRPS34, FBXL15, SLC8A1, RPS28, TTN, RPL32, TENT5A, HSPB1, MAPK10, PPP1R12B, RPS5, MYOZ2, NEXN, ATP1B1, TNNI3, CHPT1, ETFB, NCKAP5, PATJ, PSMB6, GOLGA8B, NOVA1, GPC5, FHIT, KCND3, AKAP13, RETREG1, ATP5PB, CACNB2, SERPINF1, DOCK9, MYL6, IRF7, LMOD2, APOBEC2, RPS18, NDUFA5, ACTG1, RPS2, ATP5F1D, APOE, CRYM, RPS24, CKMT2, COMMD6, NDUFS8, PEBP1, GOT1, PID1, ARL6IP5, HES4
Column: JCMM-29-e70554-s002.xlsx-uniq_genes_ACM-Arterial_Endothelial

Genes (195): PPARGC1A, HUS1, C19orf53, BLVRB, TRPS1, C8orf34, ADM, TMEM116, MMP2, GAS7, PKM, RPLP2, SGCG, CTDSPL, NDUFS3, MTUS2, SPOCK1, PRELID1, HLA-DRA, KANK1, ADGRB3, PLEKHJ1, FMN1, ARSG, LPL, TMA7, BCL6, TSPO, MFGE8, NUDT16, HLA-DRB1, EPB41L2, OBSCN, GARNL3, SMIM3, CIAO2B, MEIS2, RCSD1, TPCN1, NPAS3, HSP90AB1, CXCL2, MAOB, NDUFA6, PDE3A, NMRK2, ECI1, TUBA1A, IL32, TNS3, GATA6, FLT1, MRPL57, PDLIM3, CFL1, THUMPD1, MT-ND3, IDH3A, NIPSNAP2, CALM3, ENO3, MYO18B, SSR3, MANBA, SSNA1, CTSL, PARK7, PTMS, BST2, ECH1, NLGN1, PDHA1, ARHGAP10, ESRRA, SHISA3, FLNC, CAMK2D, EGLN3, ATAD2, NETO1, CA4, FAM227A, SYCP3, LTBP4, TMOD1, HLF, RPL5, S100A16, PRKAG2, PARD3, TOB2, CHMP2A, CACNA1C, SERPINE1, PPTC7, PSMD8, SMYD2, CCDC85B, GMFB, EEF1B2, LDHA, TNFAIP2, VDAC2, RPL27A, MGAT4C, SLC41A1, LGMN, ISG15, EMC6, NID1, IGFBP6, SLC9A9, CD81, GADD45GIP1, EDA, GGACT, PDE4B, LRRC39, RNF7, MT-ATP6, CNBP, MARCKSL1, SCPEP1, MFN2, FGF1, EMD, NCAM1, MPC2, PSMA7, CERS6, STAB1, PARP10, DOCK5, GATA4, MT-ND4, CCNDBP1, VDAC1, KLHL3, MGST3, COQ9, RHOBTB3, CAT, LMF2, PCDH7, TXLNB, PACRG, CRLF1, ROR1, GPAT3, CHKA, CREB5, NDUFB3, INPP4B, RPS29, VDAC3, RAN, EEF1D, DRAP1, PLCXD3, CTNND2, TMEM71, ZNF106, BEX4, SLC25A5, NNT, TFRC, EGR1, RNASE1, CORO2B, MAGI2, RPL27, LAPTM4B, SMAP2, CD63, PEBP4, CENPX, EFNA5, YBX1, COPS9, HADHA, SLC1A3, HES1, SLC16A7, THRB, MZT2A, MRC1, BMPR1A, ITIH5, ACSL1, RHOQ, SLC16A1, RPL24, CX3CL1, ACAA1, COL1A2
Column: JCMM-29-e70554-s002.xlsx-uniq_genes_ACM-Capillary_Endothelial

Genes (180): PLXDC1, SLC26A7, IER2, LAMC3, ITSN1, FSTL3, PCBP4, LRRC4C, KAT2A, CCN2, SPDYA, CP, NOP56, ELN, MROH9, TRIP6, IQCN, GLI4, OOSP3, LRFN4, C1orf174, PIEZO2, CLEC3B, LRP1B, ZNF730, MAFB, ACKR3, SPSB1, ANXA1, MTFR1L, PWWP3B, PAPPA, EPSTI1, FGD4, CRIM1, PPP1R15A, COL9A2, NEDD9, NFATC2, SH3RF2, ITPRIP, VCAN, NRP2, FLNB, BAIAP2L2, ULK3, CERCAM, NR4A1, SCNN1D, TBCB, SLBP, METTL26, IER3, BMP4, NRG1, SAMD1, PAWR, SLC6A4, SEMA4A, NRXN3, PLXNB2, HS6ST1, SCGN, COL25A1, LDB2, CLEC11A, ADAM12, YIF1A, ANKRD36, COMTD1, MRPL40, DNAJC4, TMEM268, PLCH1, SLC9C2, SLC25A29, PER1, EPB41L1, ERC2, CXXC4, SLC2A3, THSD7B, MCM7, PKHD1L1, B4GALT1, NFIA, SLFNL1, RASAL2, VAV3, SPATA20, EPHA4, KCNQ5, MYO10, EMP1, SLC22A23, SAP25, ASIP, AIP, DUSP6, BMX, ADAMTSL1, SHISA6, ANKRD37, BMPR1B, COL8A1, RAPGEF5, P3H2, AKT3, BMP6, NASP, PLIN5, SLC24A3, PLB1, NR2F1, TNC, QRFPR, BAMBI, EDN1, USE1, SERPINE2, SLC7A2, CNTNAP3B, SORCS1, FGF14, PCOLCE, SLC44A5, PTGS2, KCNT2, ELMO1, FRAS1, CSRNP1, SSX2IP, LENG8, TRIM54, UCKL1, SNCAIP, PPM1H, DAPK1, LRRC14, TNFRSF14, SOCS3, PTPN1, SLC26A6, PHF1, PPP1CB, FBN2, CCN1, SLC6A16, SLC49A3, SIPA1L1, PCDH15, PDCD4, ERCC1, ATRNL1, FOSB, PPP2R2B, SNCG, FBLIM1, VAT1L, SPRY2, ATP10A, CYP7B1, GUK1, ANKRD44, SLC27A3, TNFRSF10B, ATF3, KLF6, COL26A1, BCO2, SEC16B, NOSTRIN, POSTN, PLXDC2, ITGA10, NTRK3, SUSD4, ENOX1, AEBP1, SH3RF1
Column: JCMM-29-e70554-s002.xlsx-uniq_genes_ACM-Endocardial

Genes (87): ITGA8, PTPRT, EDNRA, PRR16, SORT1, LPIN3, CRIP2, ZNF365, RHOC, ARGLU1, RGCC, GLYATL2, CAV1, CCDC68, SULT1C4, KALRN, DGKB, CALM1, HLA-B, MEOX2, CCDC102B, HEY1, ZNF385D, THSD4, LRRC17, NR1D1, LDLRAD4, TMEM178B, TESPA1, CDH13, XG, ASRGL1, ARHGAP18, FABP5, CNBD1, TUBB, NRK, LRRTM4, CD36, TLR5, CSGALNACT1, IQGAP2, FREM1, KITLG, IFI27, FXYD1, CD109, MME, DDX60L, NIBAN1, SPRED2, TSC22D1, ITGB8, NDUFC1, RGS11, TIPARP, PREX2, VLDLR, ADIRF, CNKSR3, COL21A1, B3GALNT1, KCNN3, SEZ6L, PLEKHA7, CAVIN3, NEBL, GNG2, HECW2, PRKAA2, NRG3, MRPL15, PKIA, CAV2, NDUFA12, FNDC5, SGIP1, ITGA9, TAGLN2, SUB1, LRMDA, TPD52L1, TPD52, PHLDA1, GALR1, SEC14L1, BAIAP2L1
Column: JCMM-29-e70554-s002.xlsx-uniq_genes_ACM-Fibroblast

Genes (128): PDGFC, LTBP1, ZNF846, TBXAS1, CD163, FRAT1, NAV2, PDGFB, FOXP2, AXL, ALCAM, SPRY1, CALCR, SLC35G2, SLIT2, DLG2, GPR34, ABI3BP, CELF2, IER5, SPARCL1, GLIS3, FGL2, GRB10, FN1, LHFPL6, SPARC, CD83, IGFBP4, PDGFD, ZFPM2, THBS4, LRP3, PDE1C, SGK1, NREP, TSHR, STARD13, PDE4D, SEMA6D, EBF2, CXCL12, CALD1, MKRN3, CD74, COL5A2, SRGAP2, FAM153A, ARHGAP42, EGFR, HS3ST2, SRGAP1, PSME4, HDAC9, CACNA2D1, SPATS2L, SOCS2, PCBP1, PSTPIP2, IGFBP7, COL6A1, TRPC1, NBPF3, DSCAML1, ASTN2, GUCY1A2, MTSS1, SEMA3A, INSR, GAREM1, EBI3, IGF1, SRGAP2B, FCHSD2, TMEM191B, TNFRSF25, SRGAP2C, MS4A6A, TAGLN, DCLK1, NCF1, DLC1, SETBP1, TNFRSF21, FOXN3, MYO1E, ARHGEF10L, FBN1, COL4A4, WNT5B, GREB1, COBLL1, RGS1, NBPF26, CCL4, CLEC4E, WASHC2A, C1orf21, COL6A2, METTL27, SORBS1, IFITM3, ZDHHC14, TNXB, P2RY13, ACP5, NAV3, GCLC, STXBP6, A2M, ABLIM1, CCL3, MS4A5, SFMBT2, NCOA4, TRMT1, IGFBP5, FGD2, CFAP410, RGS5, DHRS9, RBPJ, CCL8, CXCR4, OGFRL1, HYAL2, LAMC1, FAM177B
Column: JCMM-29-e70554-s002.xlsx-uniq_genes_ACM-Macrophage

Genes (37): MED13L, DEPTOR, NDRG2, KCNIP1, MRAS, STK39, NCAM2, AMPD1, TF, TESC, LIN7A, PDLIM1, HLA-DPA1, NRXN1, CD1C, RNF122, KHDRBS3, ANGPT1, CLNK, SEMA5A, FAM149A, KCNQ3, HLA-DQA1, MTUS1, TMEM156, NCALD, TACC2, PALD1, SLC35F1, ITGAL, IL1B, HLA-DPB1, EBF1, AKR1C3, FBXL7, LST1, ANKRD22
Column: JCMM-29-e70554-s002.xlsx-uniq_genes_ACM-Monocyte_cDC

Genes (66): ESF1, ANKRD29, IL11RA, RRAGA, COL24A1, OSBPL6, KIAA1217, IRAK1BP1, PLD5, INTU, KLHL33, FN3K, MYL7, UVSSA, SLC24A2, SLC46A3, FCGR2A, ELMOD1, BCHE, MRPL27, XYLT1, XKR4, SULF1, GRIK2, OSGEPL1, CHADL, P2RY12, FRMPD4, STON2, ANGPTL1, SLC5A7, APBA2, DAGLA, HPR, EHMT2, SYT14, IL1RAPL2, TTPA, CD320, ATP10B, GRIN2A, SLC24A4, GRIA1, NBPF11, CMTM5, PHF21B, ROBO2, NUDT7, GALNTL6, ATP6V1F, CFAP96, USP18, HS6ST3, MAP2, GINS3, COL6A6, SULT1A1, COL16A1, MED31, CASTOR1, PPP1R16A, GRID2, RANGRF, MADCAM1, CYTL1, HAND2
Column: JCMM-29-e70554-s002.xlsx-uniq_genes_ACM-Neuronal

Genes (234): SLC16A12, SCRN2, YBX3, PCYOX1, CDC37, IGF2R, BNC2, UNC5C, WDR45, FH, SORCS2, TIMM17B, MAZ, CTSW, CASZ1, GRK4, EPHA3, TMEM160, CD69, DAD1, DKK3, NIPSNAP3A, ADAMTSL3, TFR2, CYB5R1, COL3A1, HADH, NR4A2, COLEC12, EIF3I, AK5, ALDH1A2, IQCJ-SCHIP1, G6PD, B4GALNT3, IGF2BP2, CAVIN1, PGM1, FLNA, GABPB1, GNA14, DST, EPB41L4A, SDC2, MAP1B, CCNJL, CXXC1, LINGO2, PDE1A, ARPC5L, MCRS1, PLEKHA6, FBLN5, ZNRF3, COASY, TFPI, CYBRD1, EPDR1, SPTB, MATN2, ARHGEF26, SLC47A1, ROBO1, ABCC5, HOMER1, TMEM182, ZNF717, CLDN12, SET, TEX14, EXOSC8, SHROOM2, GFPT2, SIRT6, ITGAM, C1R, DTWD1, CD38, RCAN1, UAP1, RARB, PLXNA4, LAT, ARL1, PIM3, CHRM2, FCRL3, SPON1, DXO, MIPOL1, DRC8, DYNC1I1, NNMT, IDUA, NR6A1, SGSM1, NOMO1, POLE4, ABT1, COQ10A, PRSS23, CAP2, PLA2G5, MYRIP, FBXL2, ACSBG2, C11orf21, SELENOS, STEAP4, MICU3, LPP, RAP1GAP2, IGF1R, DAB1, CDC14B, ATP9A, SIGLEC9, CRPPA, TMEM214, CBR4, UBE2M, NFKBIB, NOS1, VIPR2, RPL3L, GUCY1B1, RGS6, FAM110B, MTHFR, AOPEP, PLOD1, HYDIN, IFITM2, KAZN, MID1, DNAJA2, LARGE1, WDR35, LRFN2, COXFA4L2, ADGRA3, PTMA, PLAC9, HSPA5, ZEB2, NCKAP1, GBP1, CENPT, ABCC9, PLA2R1, TMEM38B, SLC25A39, PLEK, AKR1B1, SPHKAP, LCLAT1, PDGFRB, EGFLAM, ADGRL2, HNRNPK, TBC1D4, CPED1, KANK4, DUSP5, UBE2E2, USP31, CORO1A, SPATA6, SPTBN1, PLD1, MMP23B, USP13, ERBB2, YDJC, HOPX, RSL24D1, TBX20, PHLDB2, DYNC2LI1, IGFBP3, NKG7, CHN1, MRC2, RAMP1, PRICKLE1, MUSK, MUS81, ADAP2, VCL, BHLHE40, SAMD4A, ARHGAP44, MAGI1, SLC4A4, SNTG1, EPS8, MRPS12, MRPS25, PMP22, E2F4, MTCH1, LILRB1, FAM3A, ELP5, PRNP, CPE, CD151, SNTA1, TMEM175, DDR2, RTRAF, NPIPA1, PNRC1, DTX3, CSDC2, SYNJ2, MXRA7, MYL12B, GOLGA8N, CNTN4, SOBP, RIC3, AGBL4, QKI, RGS14, LAIR1, TRIM28, CISD1, RIMS1, METAP1D, UFC1, BZW2, SEC61G, CDHR3
Column: JCMM-29-e70554-s002.xlsx-uniq_genes_ACM-NK

Genes (66): TMEM74B, HSP90AA1, MT-ND5, RRAD, HIGD1B, EYA4, USP28, AP2M1, SH3GL2, HAPLN2, ALDH1A1, MTLN, ZNF704, TCF21, HLA-E, TCF15, ZFP36L1, SRL, ALDH2, LRRTM3, IRS2, UBAC1, ZP1, EPB41, STOX2, MT-ND1, COX4I2, GPD1L, PRUNE2, GRN, HLA-A, NEK10, NCEH1, RAB11B, PTGDR2, CADPS, TIMM8B, TXN, B2M, DOCK4, C1QBP, TCEAL4, MT-ND2, S100A10, PPP1R13B, SIGIRR, PDE7A, SLC30A10, KIF13A, HMGN3, RPS21, KIF21A, EPHX2, LIMCH1, UPB1, NUDT16L1, LGALS3, ZFP36L2, SLC44A1, PINK1, ANO5, TCIM, SLC9A3, DIPK1C, PALMD, TLE5
Column: JCMM-29-e70554-s002.xlsx-uniq_genes_ACM-Pericyte

Genes (95): DAPK2, SELENOK, FBLN2, ABTB2, STMN3, PLAG1, COL5A3, ZNF677, SHROOM3, DMAC1, HEYL, PRKN, ATP6V1E2, SRPX2, CLIC1, COL1A1, KCTD3, ADAM23, ACSM1, MCRIP2, DNAJC6, ADGRL3, PGM5, CADM2, PSMG3, PPFIBP1, MAP3K13, METTL24, CECR2, PPP2R3A, ATRAID, PGGHG, CD7, PRICKLE2, NRG4, FMO2, RERG, RNLS, HSPB8, TMEM144, TLE1, IL2RA, ZSWIM5, NLGN4X, CNTN5, ADGRD1, DACH2, ALPK2, LRFN5, PCBD1, CHST7, CYP1B1, PCYT2, AQP3, ECM2, TAF1C, ANXA5, LPAR1, CRISPLD2, COLQ, GPNMB, CCNB1IP1, RIMS2, POLR2C, FIGN, SNAI2, GAS6, TXK, SNTG2, SUGCT, IGSF11, MSRB3, DTWD2, TMEM147, GCNT2, RPL23, WNT9A, COL15A1, NPAS2, UBE2Q1, PHLDB1, KLF4, CACNA2D3, CTTN, MRPL4, TMEM108, POLDIP2, KIF1C, SLIT3, USP46, HAX1, AKAP1, NSUN5, TTLL7, SPAG16
Column: JCMM-29-e70554-s002.xlsx-uniq_genes_ACM-T

Genes (13): MYL4, RD3L, TNFRSF12A, FNIP2, MBOAT2, TSPAN32, SNAP91, RASD1, LGI1, DDIT3, RYR2, OTUD1, DNAAF3
Column: JCMM-29-e70554-s002.xlsx-uniq_genes_ACM-Ventricular_Cardiomycoyte

Genes (291): ATPSCKMT, RBL2, NHLRC3, ZBTB4, YIPF4, C5, NSMCE4A, PTPN18, HLF, ZC3H6, GIGYF1, FBXO27, RPA2, CCDC134, BCKDHA, TRIM55, ALDH6A1, ZNF844, ZFP14, TBC1D19, SLC43A2, TM7SF2, ADAM22, TBX18, COPS7B, ZNF737, GLE1, CFAP70, CARF, LEKR1, SVIP, KLHL27, ZFPM1, FAM13C, SETDB2, ZNF682, CEP126, MLLT3, SOCS7, ARHGAP28, NAPEPLD, ULK2, CCDC59, NKAIN3, PRR12, CCS, HMGN1, TET1, TF, CIRSR, MBD6, APMAP, NEMP1, HMGN2, NLRP1, PEX1, ZNF235, FAM13A, PLPPR4, ZNF862, BMPER, KBTBD3, CCNG2, MOB3B, MYO15B, TYK2, TTC5, TADA3, PAAF1, PHGDH, SORL1, DNAH9, ARMCX4, ZNF397, EBF3, ZNF677, KLRD1, NMNAT3, RFTN2, WASHC3, TRMT1L, ARRDC3, BPHL, PROCA1, SLC2A10, GLYAT, LRIG1, GALT, RGMB, MGME1, PON3, HBP1, SLC12A6, LVRN, LYPLAL1, CA3, SPEF2, STAT4, CKS1B, ZNF766, SCPEP1, HNMT, FAM47E, ITGB3BP, TMEM37, ALKBH3, SPATA22, SPTLC3, KIZ, NBPF12, IQSEC3, ALDH7A1, CCDC142, CAT, ZSWIM5, CSRNP3, GTF2H2, KIF26B, PCTP, RMND5A, EBAG9, FGGY, RFXAP, FNTB, FAM162A, SNX15, COG4, GPLD1, ANGPT1, CISD2, NTM, COQ10A, TCEA3, CRB1, SLC26A7, STYXL1, HLTF, SDHAF4, FBXL20, TMEM94, DTX1, EFEMP2, FBLN1, GLCCI1, GLT8D2, MN1, FREM1, WDR17, IFI6, LIN7A, GRIN3A, ICA1L, NIPSNAP3B, AGMO, POLR3GL, CIDEA, SMIM8, IL16, YPEL3, CDRT4, ZNF704, HOGA1, SPATA9, NRK, ADAMTS10, ZNF717, BET1, IFI44L, CYBRD1, WBP2NL, COQ5, NME5, ZNF441, EIF4E3, AKAP11, ARHGEF37, CEP120, CDNF, ZNF439, PDE11A, CIRBP, PHYHD1, DZIP3, PTN, ACADL, ZNF827, EDIL3, RETREG3, SP110, POLD3, DNM1, TNFSF10, TLL2, ZNF76, BACE1, TTC8, SESN3, TRANK1, TATDN3, ZNF33B, ZNF365, N4BP2, PRIMPOL, CYSLTR2, CCDC170, SCP2, FAXDC2, SLC14A2, BTBD8, LNP1, NBPF1, PHF7, ALDH2, VPS26B, TSPOAP1, KLHL22, FAM185A, PKNOX2, CYB561D1, PRR5L, ACSM5, ECM2, ARMH1, GLI3, SYTL3, MKX, SLC9B1, CD200, LRRIQ3, ACER2, SPESP1, BOC, USP30, ZMAT1, MPP7, ERMAP, ZNF471, VIPAS39, DUSP18, SLC40A1, NCAPD3, COQ7, JMY, GANC, AGL, INO80E, OSGIN2, ADGRA2, UNKL, IL10RB, ARSG, ZCRB1, COPZ2, CD47, STAMBPL1, ZNF763, PRPF40B, LRRK2, LEPR, BTN3A1, ZNF212, COQ8A, ANKRD24, FAM117B, MARF1, HAUS1, ZNF138, SEMA6D, ANKRA2, VPS39, ZNF618, TMEM143, PIGP, GRID2, CLCN4, ACVR1C, FMO4, CYP7B1, HIBADH, MSH5, ALDH1A1, CCDC171, MALRD1, CCDC102B, EAPP, NUMA1, ATP7B, ZNF25, UPP2, EVC, ARHGEF9
Column: JCMM-29-e70554-s002.xlsx-uniq_genes_DCM-Adipocyte

Genes (72): MAN1C1, CLEC2D, ADAMTSL1, PDE4B, BCL2, TGFB2, ZNF710, FBN1, RPS6KA5, ACE, CRTC1, GTF2IRD2B, LRRC3B, SLFN12L, ADAMTS17, SH3PXD2B, PLXNA4, VCAM1, MERTK, KANK2, NR4A3, PMEPA1, DDX60L, NPNT, CATSPERB, SLC45A4, TYMP, SLCO2B1, NTNG2, PTPRT, MKRN3, CFAP54, CIMAP1B, APLF, PROM1, LURAP1L, TMEM233, SAT1, LAMA3, UBA7, FBLN5, TIMM44, DMGDH, ST3GAL4, COL15A1, CPNE5, INSR, RSAD2, PRELID2, GRIK4, SSC5D, IL33, ALDH5A1, MX1, KCNE3, HMCN2, PER3, MX2, PGAP1, DOCK8, ANKRD29, JUP, RAP1GAP2, GTF2IRD2, ZCCHC24, XAF1, GCNT1, L3MBTL4, SMAD3, RGS6, RAPGEF5, NREP
Column: JCMM-29-e70554-s002.xlsx-uniq_genes_DCM-Arterial_Endothelial

Genes (60): PLAUR, ZNF331, GABRE, NECTIN1, IFIT1, SH3TC2, DMAC2, LCP2, SNTB1, SGSM1, LPIN1, FSCN1, NRP2, SGIP1, MMP15, ADAMTS15, ACOX2, PLCB4, DNMT3A, RNF220, SH3BP5, PIK3R6, OAS1, OAS3, TANC2, TNS3, PRMT7, TLL1, EPHB1, REEP2, ELN, AFAP1L1, CAMK2G, MYO10, CHST15, LOXHD1, CD38, MBOAT2, UNC13C, PCNX2, ADAMTS5, IVNS1ABP, GRPEL2, CAMKK1, FMNL3, CTTNBP2, CTDSPL, ASAP3, TSC22D3, PIK3C2B, LAMA4, APLNR, CLVS1, SEMA6C, PRRG3, QSOX1, INPP5D, IFI44, KIT, EML4
Column: JCMM-29-e70554-s002.xlsx-uniq_genes_DCM-Capillary_Endothelial

Genes (26): RABGEF1, PRKAG2, BMX, EFCAB13, KPNA1, LAMB1, ZMIZ1, RIMKLB, ZNF292, TTC27, FNBP4, KLC1, SYNJ2, STAU2, UBR2, ARHGEF12, SEMA6A, JAM2, TMC7, MGMT, GOSR2, KDM3B, MAP3K3, NRP1, LIMS1, BABAM2
Column: JCMM-29-e70554-s002.xlsx-uniq_genes_DCM-Endothelial

Paper: PMC12061637 (part 1 of 2)
